Gene lists read by software from the paper's tables and supplementary files (Rummagene). Names were converted to human gene symbols, whatever the organism studied; row order is not kept.

Genes (132): KCNK4 CAMTA1 STAG1 MYRF TNRC6B NRXN1 FGF14 DSP SET PLP1 SPTBN1 AP1G1 ITPR1 TCF20 MAP2K2 RHOBTB2 SOX2 SLC6A1 KAT6B AUTS2 CRX CASK NOVA2 FOXC1 HOXD13 MECP2 STS RPL11 ZMYND11 TPM3 MYH9 LMNA ZC4H2 TCF4 TRPS1 ELN BRD4 JARID2 SMCHD1 ZMYM2 KANSL1 LZTR1 PURA SHANK3 NF1 SOX10 GJA8 GATA3 EBF3 SCN2A CHD2 EFTUD2 SHOX MAPK1 ZMIZ1 KIF5A PAX3 FOXP1 ARID1A MED13L RAI1 SPAST USP7 RAD21 ARID1B SOX5 CELF2 FBXO11 TAB2 SETD5 AHDC1 NALCN GATAD2B SATB2 GATA6 CSNK2A1 COL11A2 PHOX2B ZNF750 TBX1 WDR26 BCL11A MID1 COL6A2 KCNQ3 NSD1 PACS2 ATP6V0C SYNGAP1 ANKRD11 HNF1B DMD POU3F3 EIF2S3 HNRNPK NAA15 SPTAN1 CTNNB1 RET DNMT3A SON MNX1 SMARCA2 PAFAH1B1 SRRM2 CACNA1G ATAD3A RARB ARID2 KMT2A NR2F1 DPYSL5 PUF60 HDAC8 NTRK2 SIN3A ANKRD17 EHMT1 TRIO SYT1 ACTB SCAF4 STXBP1 IL1RAPL1 AKT3 KMT2C TGIF1 CREBBP TRIP12 MYT1L MEF2C KDM3B
Column: mmc2.xls-additional-file-2-DN_DD_genes_CDS_overlap

Paper: PMC11613862
